Source: Rummagene, which extracts columns of genes from supplementary tables. Genes are given as human symbols even where the study used another organism, and not in the table's order.

Genes (7): BCAT1 CAV1 CCDC141 GJA1 GNB2 KIAA1755 MYH6
Column: main.nxml--Gene
Caption: (genomic inflation factor lambda 1.048) we found 8 genome-wide significant loci associated with HRRpred (**Table 3**)  Genetic loci associated with predicted heart rate recoveryCCDC141GJA1GNB2CAV1BCAT1MYH6KIAA1755C21orf37

Paper: PMC9422063
